Paper: PMC11126772
Gene lists read by software from the paper's tables and supplementary files (Rummagene). Names were converted to human gene symbols, whatever the organism studied; row order is not kept.

Column: main.nxml-Table_3-Gene1; main.nxml-Table_4-Target_genes1
Genes (10): AQP4, AQP7, SLC14A1, SGK1, SLC14A2, AQP3, ATP1B1, ATP1A1, CLIC1, AQP2
